Paper: PMC4321820
Source: Rummagene, which extracts columns of genes from supplementary tables. Genes are given as human symbols even where the study used another organism, and not in the table's order.

Column: v1.xml-Table_2-Unnamed_0
Genes (5): STAT1 STAT2 STAT3 STAT4 STAT6
